Paper: PMC3864360
Gene lists read by software from the paper's tables and supplementary files (Rummagene). Names were converted to human gene symbols, whatever the organism studied; row order is not kept.

Column: fgene-04-00281.nxml--Target_gene
Caption: HTR7, metabolic compounds such as glutathione, NADH, L-proline and pituitary hormone analogues, see Table **5**  Drug targets for major hub genes in the BC3Net B-cell lymphoma gene regulatory network, see Figure 4CACNA1FHTR7GSTM5TUBNR5A1CYP4A11SLC6A7AVPR1B
Genes (8): NR5A1 CACNA1F SLC6A7 TUB CYP4A11 HTR7 GSTM5 AVPR1B
